Paper: PMC5638617
Source: Rummagene, which extracts columns of genes from supplementary tables. Genes are given as human symbols even where the study used another organism, and not in the table's order.

Column: pgen.1007031.s003.xlsx-Sheet1-Protein_interact_with_CTSO_bAsed_on_Mass_Spec
Caption: co-precipitated with CTSO. During this process, we identified 130 proteins that interacted with CTSO (**S2 Table**)  130 proteins interact with CTSO based on mass spectrometry screening.(XLSX)  Click here for additional data file
Genes (24): CUX1, DDX17, CRTC1, DDX3X, ZBTB10, ZNF418, PABPC4L, SORBS3, WRN, SFPQ, TF, ATOH1, RBM14, DDX21, FOXN2, NFIC, DDX6, UBTF, GGNBP2, DDX5, ZNF644, MTDH, ZC3H15, TYK2

Column: pgen.1007031.s003.xlsx-Sheet1-Unnamed_2
Genes (11): H1-2, PRMT5, NUCLEOLIN, RUVBL1, GRWD1, NPM1, NSUN3, H1-5, H1-1, RBBP4, H2AC1

Column: pgen.1007031.s003.xlsx-Sheet1-Unnamed_3
Genes (39): SERPINA3, SF3A3, NONO, HNRNPK, SNRPA, FUS, PABPC1, HNRNPA1, ALYREF, SERBP1, PTBP1, SRSF4, PUF60, PAN2, USP39, HNRNPH1, CPSF7, PCBP2, PABPC4, RSRC1, FBL, RPS3A, SYNCRIP, HNRNPL, G3BP1, PRPF19, HNRNPM, HNRNPA3, HNRNPDL, TRIM27, PCNA, HNRNPA2B1, ZC3H14, HNRNPH3, NELFA, HNRNPH2, PCBP1, CPSF3, HNRNPAB

Column: pgen.1007031.s003.xlsx-Sheet1-Unnamed_4
Genes (26): FN1, TOP1, PGAM5, PKM, AIMP1, ELAVL1, KHDRBS1, CDC73, GIGYF2, AIFM1, FUS, PUF60, RACGAP1, MAP4, CARM1, ESCO2, CHMP4B, YWHAB, TRIM26, NPM1, UBA52, GNL3, CTTN, CAPRIN1, LMNA, SQSTM1

Column: pgen.1007031.s003.xlsx-Sheet1-Unnamed_5
Genes (13): EIF3A, FARSB, EIF3J, EEF1A1, RTCB, EIF3L, EIF3I, WARS1, EIF3M, EIF2S3B, EIF3D, EIF4B, LASP1

Column: pgen.1007031.s003.xlsx-Sheet1-Unnamed_6
Genes (8): RUVBL2, CTTN, CGNL1, NAP1L4, YWHAZ, NPM1, YWHAB, GPI

Column: pgen.1007031.s003.xlsx-Sheet2-AIFM1
Genes (113): EIF3A, NELFA, HNRNPA2B1, DDX5, RTCB, DDX6, FARSB, WRN, H1-1, H1-5, ZNF418, PCBP2, SERPINA3, HNRNPH3, NFIC, EIF2S3B, SF3A3, ALYREF, PGAM5, ESCO2, EIF3J, RBBP4, UBA52, PABPC4L, TRIM27, PRPF19, G3BP1, ZNF644, GPI, TYK2, RUVBL1, SERBP1, LASP1, PCNA, SFPQ, DDX17, CDC73, GRWD1, PTBP1, SYNCRIP, HNRNPM, RBM14, ELAVL1, CAPRIN1, CTTN, HNRNPK, GNL3, RPS3A, YWHAZ, KHDRBS1, CPSF3, UBTF, HNRNPA1, ZC3H15, GIGYF2, RSRC1, EIF3I, YWHAB, DDX3X, SQSTM1, EIF3M, HNRNPL, SRSF4, FN1, PRMT5, H1-2, SNRPA, DDX21, GGNBP2, NSUN3, FOXN2, PABPC4, HNRNPAB, CUX1, EIF3L, EIF4B, PCBP1, EIF3D, PAN2, PABPC1, HNRNPDL, TOP1, MTDH, WARS1, FBL, NPM1, HNRNPA3, PKM, ZC3H14, SORBS3, CPSF7, RUVBL2, RACGAP1, CARM1, CRTC1, HNRNPH2, AIMP1, CGNL1, H2AC1, ZBTB10, EEF1A1, NAP1L4, NONO, CHMP4B, USP39, LMNA, PUF60, FUS, ATOH1, NUCLEOLIN, HNRNPH1, MAP4, TRIM26

Column: pgen.1007031.s004.xlsx-Sheet1-Gene_correlated_with_BRCA1_in_TCGA
Caption: 130 genes, and identified 20 genes that were associated with BRCA1 with p< 1E-05 (**S3 Table**)  Among the 130 proteins interacting with CTSO, 20 associated with BRCA1 with p< 1E-05 in TCGA breast cancer database.(XLSX)  Click here for additional data file
Genes (21): RUVBL1, RACGAP1, AIMP1, MTDH, YWHAZ, RPS3A, TF, CPSF3, SORBS3, DDX21, GGNBP2, EIF3L, CTTN, EEF1A1, CRTC1, HNRNPH1, PABPC4L, PGAM5, ESCO2, LMNA, PCNA
